Paper: PMC11844196
Gene lists read by software from the paper's tables and supplementary files (Rummagene). Names were converted to human gene symbols, whatever the organism studied; row order is not kept.

Column: jep-17-107.nxml-Table_1-Primer
Genes (6): CASP9, CASP3, BCL2, GAPDH, PARP1, ESR2
